Paper: PMC12392549
Gene lists read by software from the paper's tables and supplementary files (Rummagene). Names were converted to human gene symbols, whatever the organism studied; row order is not kept.

Column: 12885_2025_14835_MOESM1_ESM.docx-0-ABCB1_MDR1
Genes (66): AKT1 APC ARID5B ATR B2M BCL2 BRAF BTK CCND1 CDH1 CDKN1A CEBPA CREBBP CUL3 CYP2A6 CYP3A4 DHFR EPAS1 ERBB3 ERCC4 ETV6 FANCA FANCI FGFR1 FRG1 GNA11 GSTM1 HGF IDH2 IFNGR2 INPP4B JUN KITLG KRAS MCL1 MEN1 MLLT1 MTHFR MYD88 NF2 NOTCH3 NTRK1 PALLD PHOX2B PKHD1 POLD1 PPP2R1A PRKCI PTEN RAC3 RAD54L RECQL4 ROS1 SDC4 SETBP1 SLC3A2 SMARCB1 SPRED1 STAT3 TAP2 TGFBR2 TNFRSF14 TP63 TUBB3 VHL XRCC1

Column: 12885_2025_14835_MOESM1_ESM.docx-0-ABCC2_MRP2
Genes (68): AKT2 AR ASCL4 ATRX BAD BRCA1 BUB1B CCNE1 CDK10 CDKN1B CEP57 CRKL CUX1 CYP2A7 CYP3A5 DICER1 DUSP2 EPCAM ERBB4 ERCC5 EWSR1 FANCC FANCL FGFR2 FLT3 GATA1 GNAQ GSTM4 HLA-A IFNA6 IGF1R IRF2 KDM5A KLLN LHCGR MDM2 MET MLLT3 MTOR MYH9 NFE2L2 NPM1 NTRK2 PARP1 PDE11A PIK3C3 PLAG1 POLD3 PRDM1 PRKDC PTK2 RAD50 RAF1 RELN RPTOR SDHA SETD2 SMAD2 SMO SPRY4 STK11 TEK THADA TNFRSF19 TPMT TYMS WAS XRCC2

Column: 12885_2025_14835_MOESM1_ESM.docx-0-ADGRB3_BAI3
Genes (65): AKT3 ARAF ASXL1 AURKA BAK1 BCR BRCA2 CASP8 CDK12 CDKN1C CHD4 CSF1R CXCR4 CYP2B6 CYSLTR2 DLL3 EGFR EPHA2 ESR1 EXT1 FANCD2 FANCM FGFR3 FLT4 GATA2 GNAS GSTP1 HNF1A IFNB1 IGF2 JAK1 LMO1 MAP2K4 MDM4 MGMT MPL MUTYH NAT1 NFKBIA NQO1 NTRK3 PARP2 PDGFRA PIK3CA PLCB4 POLE PREX2 PTPN11 RAD51 RARA RET RRM1 SDHB SF3B1 SMAD3 SOCS1 SRC STMN1 TEKT4 TMEM127 TNFSF11 TSC1 U2AF1 WRN YAP1

Column: 12885_2025_14835_MOESM1_ESM.docx-0-ADH1B
Genes (68): ALDH2 ARID1A ATF1 AURKB BAP1 BIRC3 BRD4 CBL CD74 CDK4 CDKN2A CHD8 CTCF CYLD CYP2C19 DAXX DNMT3A EIF1AX EPHA3 ERCC1 ETV1 EXT2 FANCE FAT1 FGFR4 FOXA1 GATA3 GRIN2A GSTT1 HNF1B IFNE IKBKE JAK2 KEAP1 KMT2B LRP1B MAP3K1 MECOM MITF MYC NBN NKX2-1 NRAS NUTM1 PAX5 PDGFRB PIK3CD PLK1 POLH PRF1 PRSS1 PTPN13 RAD51B RARG RHOA RUNX1 SDHC SGK1 SMAD4 SOS1 SRSF2 SUFU TMPRSS2 TOP1 TSC2 UGT1A1 WT1 ZNF217

Column: 12885_2025_14835_MOESM1_ESM.docx-0-AFDN_MLLT4
Genes (68): ALK ARID1B ATIC AXIN2 BARD1 BLM BRIP1 CBLB CDA CDK6 CDKN2B CHEK1 CTLA4 CYP19A1 CYP2C9 DDR2 DOT1L EPHA5 ERCC2 ETV4 EZH2 FANCF FBXW7 FH FOXL2 GATA4 GRM3 HDAC2 HRAS IFNG IKZF1 JAK3 KIF1B KMT2C LYN MAP3K4 MED12 MLH1 MSH2 NCOR1 NOTCH1 NRG1 PAK3 PBRM1 PDK1 PIK3R1 PMS1 POT1 PRKACA PRSS3 QKI RAD51C RASGEF1A RICTOR RUNX1T1 SDHD SKP2 SMAD7 SOX2 SRY TACC3 TERT TNFAIP3 TOP2A TSHR VAMP2 XPA ZNF703

Column: 12885_2025_14835_MOESM1_ESM.docx-0-AIP
Genes (63): ARID2 ATM AXL BAX BMPR1A BTG2 CDC73 CDK8 CDKN2C CHEK2 CTNNB1 CYP2A13 CYP2D6 DENND1A DPYD EP300 ERCC3 ETV5 EZR FANCG FGF19 FLCN FOXP1 GATA6 GRM8 HDAC9 IDH1 IFNGR1 IL7R JARID2 KIT LZTR1 MAX MEF2B MLH3 MSH6 MYCN NF1 NOTCH2 NSD1 PALB2 PGR PIK3R2 PMS2 PPARD PRKAR1A PTCH1 RAC1 RAD51D RB1 RNF43 SBDS SLC34A2 SMARCA4 SPOP STAG2 TAP1 TET2 TNFRSF11A TP53 TTF1 VEGFA XPC
